Source: Rummagene, which extracts columns of genes from supplementary tables. Genes are given as human symbols even where the study used another organism, and not in the table's order.

Genes (8): BRCA2 ERBB4 FGFR4 MET NF1 PIK3CA RUNX1 TET2
Column: 12881_2018_Article_703.nxml--Gene
Caption: Due to prior detection of the BRCA2 G**1**  List of the germline and somatic genomic alterations in these genetic testsBRCA2PIK3CANKX2–1ERBB4RUNX1NF1METFGFR4TET2

Paper: PMC6192270
